Gene lists read by software from the paper's tables and supplementary files (Rummagene). Names were converted to human gene symbols, whatever the organism studied; row order is not kept.

Genes (1967): MAPT, NOTCH2, CHD8, OPTN, EPHB2, DNTTIP2, ARHGEF2, WNK1, ARL6IP6, MAP3K1, TOP1, TPBG, UTP14A, OFD1, SSH1, THRAP3, WDR26, CLDN4, MAP1B, RNF11, APEH, LENG1, CHERP, ZNF778, SYNJ1, RAI14, HMGN3, RFFL, SPTBN1, CPSF4, PLEKHF1, CCNYL1, TP53BP1, DBN1, TWF2, IER3, MPRIP, TPCN1, RALBP1, TNIP1, TBC1D25, PLCD3, TFIP11, MCM2, PRKAA2, HSPA6, CDC42SE1, ITPKA, MFSD6, POLM, REPS1, CASZ1, NDRG1, MYC, PRKAG2, DDX41, TNIK, KANSL1, MET, POC5, PRKDC, PRPF40A, ALYREF, SHROOM2, ECPAS, FBXL2, TMEM94, HSPBP1, CRIM1, BZW1, BACH1, EVC, SETD1B, ZNF280D, BNIP3, EPB41L2, SELENOK, ALDOA, RECQL4, SEPTIN7, CENPF, BRF1, STIM1, ADAR, SUMO1, TCEAL3, ZZEF1, RRAGB, PDCL, EIF1AD, RBM15B, KIAA0586, GPN1, NOP16, RPLP2, RAB40C, ATG9A, CLN6, ITGAV, CEP97, PAK1, BIN1, POLR2A, OTUD5, HNRNPUL1, UBR4, SAMD4B, TNFRSF14, ANK1, DMXL2, MFAP1, STOML2, L3MBTL2, RTN4, GIGYF2, MAP3K7, LEMD2, ATAD3A, TOX4, CDK11B, SF3B1, SEC61A1, C19orf47, SMARCA5, TOR1AIP2, TMPO, TMEM184B, TMEM209, WFS1, MTCH1, CWF19L2, KIRREL1, MAP7D1, ZNF507, ANKRD50, PHTF2, SOS1, IL6ST, PPP1R14B, SMPD4, KIF24, KIAA1328, IFNGR1, ASH1L, GPATCH2, TEPSIN, CEP131, TRAPPC14, PGRMC2, RRAS2, CCDC25, ZFYVE26, YLPM1, FRMD7, ATP11B, WWC2, PRKCA, BRWD1, SPG21, SLC26A2, ARMC10, RIN1, ZSCAN18, PTOV1, ANKS1A, PJA1, MYH9, YWHAQ, PHACTR2, H1-0, EIF3B, DIS3L2, ERBIN, HACD3, ISCU, ADRB2, PKN1, CNNM2, CERT1, BCORL1, ILDR2, FAT4, SMARCC2, SLC7A4, HNRNPM, NIFK, NAA38, TMEM63B, CDC42BPB, ATP8B1, LIMCH1, FBXO28, RIC8A, TGFBR2, SYVN1, GPR39, MLPH, C2CD5, PTPN1, BYSL, SFSWAP, C1orf226, PRKCZ, DNAJC30, UTP18, HSD17B7, ABHD16A, ABL2, SLC35F6, MNAT1, DLGAP4, VCF1, RBM5, CAV1, CENPT, PHACTR4, TMEM131, NPM1, TTC7A, RCSD1, PI4K2A, TNS2, PCM1, CREBZF, TESK1, PDHA1, STK11IP, PML, SMARCC1, MTMR2, RAPGEF6, MAVS, PARD3, SPRED1, CYBRD1, GOLIM4, PRKD3, RALY, PPIL4, ZBTB44, DDX21, SUDS3, LATS2, MAFK, AHCTF1, FUBP3, ARHGAP32, UNC13D, EIF4G3, SLC12A7, SCAMP2, FCHSD1, BCLAF1, RNPC3, LSR, ERICH1, MCRIP1, DSG2, NKAP, SYNE1, CLK3, H1-4, LARP4, ECE1, INCENP, U2SURP, C2CD2L, TMEM51, ATP13A1, HEG1, NUSAP1, KLC2, TOE1, FOXK1, FUBP1, SSX2IP, CNNM3, CRACDL, ZFYVE28, CNKSR1, MAF1, HNRNPD, ZFP36, PUS1, EML4, NAA30, BORCS6, OSTF1, OSBPL1A, UBXN7, SRSF1, MINDY1, SEMA4C, KHDRBS1, ITGA3, RMDN3, DENND1A, CAMSAP1, IFI16, POM121C, TFPT, ZNHIT6, BLTP3A, ADAM9, PSEN1, PHLDB2, ADGRG1, CTR9, DOCK5, TOM1L1, DENND2B, GNL1, MAPK3, SMARCAD1, INO80B, TTC28, CHAF1A, VCP, SRP72, KIF13B, MARK2, ZNF629, TRAF1, C9orf78, EPB41L5, ASPM, PAXX, PLK2, OSBPL10, DMTN, SSRP1, NUMA1, BAG3, CAVIN1, TEAD3, TTC4, ITPR3, RELCH, TMEM45B, ARHGAP12, NPDC1, CENPU, EVI5, BRD9, ZNF740, RLIG1, MTFR1L, CLMP, KIAA1217, YTHDF2, GABPA, STAMBPL1, PGM2L1, AEBP2, SMC4, SUZ12, H2AX, SF3B2, NKTR, TOP2B, FYN, STARD10, RGL2, WEE1, EP400, PTPN12, RPL22L1, TBC1D16, CLK4, TMF1, PRKAR2A, AIDA, SCAMP1, ENAM, MYLK, CD74, PCGF6, PVR, KCTD3, PRKAR2B, POP5, AJUBA, RPS14, TPRN, RANBP3L, TXLNG, AAAS, PHRF1, GAK, NMNAT1, MTCL1, FIP1L1, TOR1AIP1, NFIC, U2AF2, RETREG3, EFR3A, HIVEP1, EIF4G1, RNF20, KRT18, CBX3, EEF2K, IGF2BP2, CLCC1, NOP2, SMAP2, CDC42EP2, OTUD7B, SLC9A8, SVIL, DNAJB6, PKP2, AKAP1, ARFGEF3, SLX4, MAPK1, ZCRB1, AFAP1L2, MTMR3, BNC1, GATA6, BTBD9, ADSL, ZC3H12C, GIPC1, FOSL2, ADAM17, SEC61B, SHB, FBXO38, ERF, MYO9A, NOL8, NUMB, PEAK1, PLCB3, TRA2B, TCF20, MTA2, TOMM70, ABI2, ZYX, CCR1, AHDC1, PALM2AKAP2, VAMP4, SMIM13, SP100, MPHOSPH8, TBC1D4, PTPN14, BAZ1B, KDM2A, TGFB1I1, TMEM132A, BABAM1, TIAM2, PPP1R2, ERCC6L, FXR2, RNF169, RAPGEF2, MDN1, CASC3, ZBTB11, EZH2, ANKRD17, ATG2A, PSMG1, RFTN1, AHNAK2, MYH10, PCBP1, EEA1, DCAF5, CARHSP1, SPRY1, KIAA1143, NF1, AKAP11, SCAF1, SLC2A1, CRAMP1, SACK1G, PHF6, GON4L, BAG2, RBSN, RREB1, FMNL2, COLGALT1, VTI1B, RNF19A, ZMYM4, NISCH, RUNDC1, EXOC2, TJP3, TPR, SPHK2, TRIM56, PRKAB2, B4GALT1, MSN, SNX29, GTF2I, PLXNA3, NCOA3, PPP1R16A, SNX33, LNPEP, CTNNA1, WRAP53, ARHGAP21, PPP1R7, CWC22, MORF4L2, MIA3, PANK2, TSC22D4, M6PR, DTX2, NUP35, PRKCI, ZFY, CHLSN, COPRS, HSP90AA1, COL4A2, MARK3, DHX9, IGF1R, SCAMP4, DOCK6, TANC2, PPFIA1, IRF2BPL, FLNC, PDE4A, USP20, TACC1, DYNC1LI2, SP140L, GNB4, SPINDOC, TNRC18, RERE, HIF1A, SLC38A1, HAPSTR1, AMFR, PI4K2B, ANO8, BAG6, SHCBP1, NONO, GTF2F2, RELT, ZNF280C, LEO1, DTD1, EVA1A, MADD, PKP3, RPL30, MED12, PTPN11, SPECC1, NCBP3, TACC3, UBE2E3, RP2, MYCBP2, SYCP1, GRAMD1A, PEX10, FKBP15, BEND3, PBRM1, TMEM192, SMC1A, PIP4P1, NUFIP2, YBX3, BCL7B, NOTCH1, NDRG3, DEF6, PPFIBP1, MBD1, AAK1, SH3BP5L, BCKDHA, MED13L, PCNX1, TACC2, SQSTM1, DOCK7, NCAPD2, HSP90AB1, ZNF318, CADPS2, PITPNM2, ESYT2, ARHGEF11, CUL7, VANGL1, DDX42, DPM1, YRDC, TREX2, BUD13, CTNND1, EIF4H, L1CAM, DVL1, TRIM47, MTMR9, GMIP, TRAK2, EHBP1, PRP4K, TMEM44, RABGEF1, HTATSF1, IRS1, KAZN, MOCOS, CDC23, CDK13, MIER2, TARDBP, GPR68, RHBDF1, PACRGL, HSPB2, JUN, SPTBN2, BMS1, PHF2, ZC3H4, INO80, RNH1, MTMR1, AUP1, ATP13A3, DVL3, FAM174C, ATG2B, PEX1, SRP68, ABCA1, SACK1H, PPP6R3, PHF10, KRABD3, WDR59, FOSL1, SNX8, CHTF18, SLC4A2, SMYD5, TNFRSF19, RPS10, ARFGAP1, TGOLN2, RPRD2, MORC2, SGTA, CDK12, JUNB, DTNBP1, SIPA1L1, SCAP, SIPA1, PACS1, ULK1, KAT5, DDHD1, CYFIP1, PPP4R3B, PITPNM3, LMO7, AQP1, KCNQ4, ICE1, PPP1R12A, NUMBL, TYK2, RPS3A, PPP1R13L, DPYSL2, C11orf68, EIF5B, CNTROB, UTP3, MREG, RB1CC1, FRMD4A, EPN2, EIF2AK3, TMCO1, ARPC3, KRI1, AIFM1, AGAP3, FAM117B, ZNF592, KDM1A, TRIM37, KMT2B, NIBAN2, DYNC1LI1, ZNF638, CPEB2, RBM14, PLEKHG3, ATF2, RSF1, FAM169A, ZBTB7A, PALLD, UVSSA, SAAL1, SON, KLHDC4, RAB11FIP1, MIGA2, ZCCHC8, SAMD4A, CENPA, AHNAK, ATF6, SDAD1, BRINP1, NIPBL, WIZ, PROSER2, GOLGA4, ADD1, CDC42EP1, PWWP2B, SEC22B, TKT, CD44, ACD, MLLT10, RSL1D1, RASAL2, VPS26A, PHF12, SUPT5H, PDS5B, SERBP1, EIF3J, FGD1, OSBPL3, BRWD3, EIF4EBP1, CEP170, NFATC2, PELP1, CAMSAP3, ATXN1, MAP2K7, TTYH2, IGF2R, MACF1, CSNK1E, ERCC5, DAXX, C1orf56, MRPL15, GOLGB1, FARP1, DPF2, SETD2, CCDC8, LIMD1, PGBD3, PDLIM2, ATP11C, SPRY2, GTF2F1, CDK5RAP2, CASKIN2, ARMCX3, ACLY, CDS2, KIF4A, MTX1, FRMD6, ZNF687, FAM76B, ZNF462, ZMYM3, ZNF316, DOT1L, ZNF326, CDK16, PFKP, OSBPL5, MYBBP1A, ATRIP, ZFP36L2, RBM17, HECTD1, PIK3C2A, USP36, PDLIM4, BET1L, YIPF6, PDLIM7, TBL2, HFE, DDX10, RRP12, DIP2C, UFL1, RBM6, NUP107, UBL7, TMEM45A, SSH2, RAB12, EML3, KAT6A, ZFP36L1, CENPE, LSM14A, CYLD, HNRNPC, IRS2, BCAR3, TBC1D10A, PLLP, CLCN7, DNAJC1, SHKBP1, LMBRD1, TRIP12, PLAA, TICRR, NEDD1, RNF4, PRPF38B, SCLT1, MBP, HECW2, MED14, CDC42BPA, WBP1L, FUNDC2, ZNF322, USP24, DCAF6, HNRNPA2B1, KAT6B, S1PR2, CEP41, MAP4, COTL1, RPTOR, TREX1, ZFAND5, FNBP1L, FXR1, KIF13A, GOLM1, RPL13, CRK, GLCCI1, MTA1, AMOT, TXLNA, EIF4B, TOPORS, CCDC9B, RAPGEF1, CARS1, ACIN1, EPPK1, BAD, CCAR2, GCFC2, RPS6KC1, LRCH4, SLBP, SRRM1, SCARF2, LRP12, USP9X, EVI2A, SAFB2, SPECC1L, STRN, PIP4P2, DST, ZNF609, FTH1, MPND, EIF4ENIF1, RBM39, SBDS, SNX9, TTYH3, TRIM33, TMEM59, TAOK3, SRGAP1, RAD50, BBLN, SORT1, BMPR2, DCBLD2, DYNC1I2, HSPB1, MNX1, SRSF11, ZC3H18, FYRD1, CAMK2D, RTN3, AGGF1, SRSF8, LSM11, BMP4, OSBPL6, NUP214, TOM1, PRR11, SP1, CCDC61, RBM10, TOM1L2, PDCD6IP, CENPB, TFPI2, PACS2, DLG1, PTPRG, MCMBP, ALKBH5, NUP98, ZNF446, LMNB1, EPB41L1, RGS12, PATJ, KIF23, COG7, GPRC5A, SYNM, DYRK1A, ALS2, RBM34, PRKCE, ADAM19, PDS5A, SMC3, CHMP2B, RFX1, RRP1B, SLAIN2, ACAT1, VEZT, LDLR, WDR62, DSN1, RPRD1A, TRIOBP, PRKAA1, CD22, UTRN, USP11, RPL15, WDR33, ROCK2, LRPAP1, CDKN1A, RPS6KA3, GEMIN5, TRIO, MYO1E, HERC2, PTDSS2, UPF1, PCYT1A, TJP2, OBSL1, ZDHHC20, FRMD5, IKBKB, PAK6, PTS, SLC9A1, NUCLEOLIN, CCPG1, PIEZO1, NECTIN2, PLEKHG4, CIC, MRTFA, KPNA2, CA9, SLC25A46, KANK1, STAT3, LRIG1, LRRFIP1, VRK3, UBE2V1, DPYSL3, ACSS2, LASP1, TTC7B, PPP1R3D, CCDC137, PPP2R5A, CIRBP, GRB10, FRYL, MPDZ, CCDC167, AAGAB, TRERF1, ACTR8, CAMSAP2, COPA, PABIR2, PCNT, ZC2HC1A, GATAD2B, FTSJ1, ABCC3, HIVEP3, ORC6, XPC, SUPV3L1, LRRC8A, BCL9, SLC12A6, AMBRA1, KXD1, ATRX, TMEM123, FMNL3, RBMX, MAP4K4, RACGAP1, CAVIN3, F3, PSMD2, SRSF9, BAP1, FAM76A, RAD9A, ARHGAP10, EMD, HDAC7, UNG, SLC26A6, KIF1B, NOS1AP, RAB11FIP5, DENND4C, MTMR4, N4BP1, BRD1, REEP4, KRR1, LMNA, GBF1, ELAC2, TCEA1, FKBP1A, POLR1E, RETREG2, YEATS2, ATP2A2, SGPP1, KMT2A, CSF1, LRP6, PTPRA, MTX3, MXRA7, DAB2IP, ARLN, BCLAF3, ACBD3, ISCA2, IL17RA, MYO9B, R3HDM1, RANBP3, UCKL1, ATP2C1, NUP133, MYO1C, SYNPO, SNTB1, ZEB1, HJURP, PTPRK, TBXA2R, SSBP3, NCOR2, ZBTB22, NELFE, PRRC2A, ZFC3H1, ERRFI1, LEMD3, TERB1, RBMX2, SHROOM3, MRE11, PACSIN1, SLC43A1, ARHGEF18, SCAMP3, ATN1, HDGFL2, TMEM11, WDR12, EDC3, SLC38A10, SIK3, PPP1R3F, RHBDD1, TFRC, ZNF768, HIRIP3, MAP2, OCLN, HELZ2, PPHLN1, PRRC2C, RIPK1, EPS8, MIDEAS, KCTD12, CSNK1D, CBARP, ADAMTS15, NCAPH2, PRKD2, MYOF, FOXJ3, NOC2L, NUP88, LIN37, VCL, RBM15, CTTN, ZRSR2, EGFR, CPAMD8, SLC43A2, PDE8A, PACSIN3, BAIAP2, MINK1, STMN1, RAB7A, NCOR1, GALNT5, MECOM, MICALL2, TLE3, SCNM1, SUN2, QSER1, COL5A1, CMKLR1, SCFD1, DCK, PTPN21, EPHA2, PLCD1, ARID1A, FZD6, STK10, ZNF358, SMG6, ARHGEF10, DYNC1H1, DDX3X, ARHGAP27, TJP1, VAMP3, PLCG1, PUM2, PNPLA2, ADAMTS12, MMACHC, PHC3, ELOA, LGALS3BP, RASA3, MCM10, FUNDC1, POGZ, ARID4B, TAF2, TRIM44, PLEKHA5, PLEKHA6, MED26, ESS2, MBD2, KIAA0930, PJA2, SRXN1, DDX54, PI4KA, NGRN, RUSC2, CYB561, KDM5A, KMT2C, ATP11A, SORBS3, STX10, NCOA5, CATSPER3, TNK1, GDF15, ZNF608, EIF3A, DSP, PXN, RUNX1, ADCY6, ACBD4, BRAF, NAV1, VPS13D, MIEF1, RPS27L, ABCA2, SUPT16H, CARD10, CNOT12, ILF3, USP28, H4C1, NFIX, PNPLA6, ANKRD52, TP53I13, MGRN1, LUC7L, KIF2C, BCAM, ZBTB21, MISP, TRIP10, GPAM, TBC1D5, AKAP8, CENPC, SNAP23, RAF1, EEF1D, FURIN, FRS2, STT3B, ETV6, DNAJC17, LPIN1, YAP1, TRA2A, ARGLU1, SH3BP2, EI24, FOXK2, ARHGAP35, MACO1, HMGA1, VPS51, CNKSR3, SDE2, SHANK2, ZC3H11A, PWP1, FAM53B, IL4R, NUP205, ZC3H14, STX1A, ARFIP1, SMG1, KLHL22, RAB2B, SORBS2, DDA1, SMG9, ARMCX2, MAST4, SKA3, SRF, ATXN2L, MARCHF7, CDH11, PLD1, MED10, PCYT2, UBE2J1, TCP1, CHPF2, PDCD4, EIF3F, RRP9, PI4KB, JADE3, SRSF4, PPP1R35, WRNIP1, USP47, BAHD1, RIOK1, PSMD11, COL17A1, PARP4, PHLDB1, SRRM2, MATR3, PSMA3, DCAF10, RANBP10, TSR3, RBL1, TOP2A, CCDC85B, CCDC6, EHMT2, PGAM1, PLEKHA7, ZBTB9, USP16, PRDM2, MYO18A, ITGA6, TMX1, GRAMD2B, ITPRID2, PLEKHM1, RBBP6, NUCB1, OGFR, ABI1, BCL3, SNW1, TCOF1, BCL9L, ARHGEF17, EHBP1L1, SNRNP70, TRAFD1, HELZ, UBE2O, ABCC4, SLC23A2, CALR, RIF1, NR2C2, ADCY9, DHCR7, OSTM1, PPRC1, ETS1, RBM4B, ATP1A1, SLC9A7, ANLN, MFF, TTN, ZNF185, EIF3C, ADRM1, HDAC4, SNTB2, FLNB, AP3D1, MID2, RPS2, REPS2, ZBTB20, PA2G4, RALGPS2, PKP4, DOCK9, NCAPH, STX7, ATP2B4, TP53I11, LRCH3, FAM53C, SNIP1, NUP153, GTPBP1, AFDN, MARCKSL1, SRSF10, TUBA1A, LMNB2, OTUD4, HSD17B4, ANXA2, SLC12A2, ARHGAP45, PLXNB2, EIF2A, DDX5, NCKIPSD, APC, STARD3NL, HMOX1, PHF1, ARFGEF2, NOM1, PARD6A, RECQL5, PPAN, UBE4B, SAMD1, AKT1S1, ARHGEF5, CCDC82, CTPS2, TSC22D3, SLC4A7, DCAF8, KPNA4, CLTC, TRIM28, MID1, LARP4B, ABLIM1, DSTYK, CTNNB1, JAG1, MEX3D, PER1, MICAL3, FBXL20, EFHD2, MVP, ADGRF5, PLIN3, TNRC6A, FOXO3, ARHGAP29, SUPT6H, UBE2E2, DKC1, GINS2, TMUB1, TSC2, MPLKIP, XPR1, ERBB2, EEPD1, SPAG9, KLC3, DENND4A, HOOK3, XRN2, RABL6, CCNY, JMY, OSBPL8, CHD3, DIDO1, SYTL4, PDLIM5, HEXIM2, PDCD5, CSNK1G1, SMIM1, DGAT1, NIBAN1, BAZ1A, ANKRD54, CPSF7, CHAMP1, RHBDF2, IFT54, SRGAP2B, XPO1, KAT7, WDR20, HNRNPA1, PPP1R18, FRMD8, MYADM, FAM8A1, BCL2L12, WIPF1, SH2D5, ANKRD13D, ITGB4, PAGR1, HNRNPK, CHMP3, CEP170B, ABLIM3, MTSS2, PKD2, NHSL3, CLASP1, ATAD1, EPB41, S100A3, C1orf35, LIN9, MSH3, EIF4EBP2, ZDHHC8, SLC35A5, TBC1D2, JPH2, SNTA1, SIRT1, RICTOR, NSMAF, TMBIM1, CAMKK2, UNC13B, PARD3B, EEF2, DUS3L, BARD1, CLN3, KLF6, FBXW5, ANKIB1, CDK17, MAP2K2, ATAT1, LIG1, HIVEP2, PLEKHA3, C1orf21, SLC7A5, NCOA6, NEDD4L, MEF2A, MARVELD2, LIMA1, RIOK2, ASPH, KTN1, LLGL2, FGD6, METTL18, DNPH1, PRICKLE2, ZC3H13, NRBP2, RBL2, GPATCH8, MSANTD2, TP53BP2, CELSR1, SEMA4D, DISP2, RIPOR1, GIGYF1, WDR55, EXTL3, TMEM200B, GIT1, ZNF395, FNBP1, MYEF2, SCAF11, EP300, LUC7L2, USP39, ZC3HAV1, PATL1, JCAD, HNRNPA0, MEX3C, MAP3K3, SIN3A, TMEM245, HUWE1, ARCN1, CLK1, ADAM10, LRP10, AGAP1, PTMA, PABIR1, BRIP1, LRP5, VIRMA, NES, AMOTL1, LARP1B, ABCC1, NSMCE3, PURB, RBMXL1, RLF, TEX2, ATXN7L3B, CCDC86, PPP1R3E, DBNL, HARS2, MEPCE, ITCH, ANTXR2, SEPTIN9, TMSB4X, CEP89, RAMAC, APBA3, ATP6V0A2, ANKRD27, GRIPAP1, LRRFIP2, AXL, WWC1, CHD1, STARD8, ENAH, DEK, ARHGAP23, VAMP8, RALGAPB, MAPK14, SEC24D, MAD1L1, C6orf132, APPL1, SPTAN1, NBR1, TMEM201, CTU2, KIAA1671, PRMT7, CHD7, SEMA4B, SPEN, AGTRAP, AMOTL2, MRPS17, ANKRD62, PKN2, RNPS1, TMEM238, ULK2, MKI67, ZFYVE19, TOMM20, TSPYL2, BOP1, ANKRD11, NHS, ATOSB, TBC1D9B, ZC3HC1, ARVCF, CLDN3, RBM12B, PFKFB2, ATP2B2, SSR3, ROCK1, RBM8A, RTKN, SELENON, CDC42EP4, RIC1, SLC39A10, BCAR1, SAFB, NRBP1, KCNQ5, CCDC85C, SIPA1L3, PHIP, USP7, ELL2, BAIAP2L1, SNU13, ASAP1, CXCR4, KANK2, PCDH1, ARHGAP39, CDCA5, KAT8, ARL6IP4, MPZL1, DTX3L, WWC3, SFT2D2, NSUN4, MAP1S, NAGK, LIMK1, CSTF3, ESYT1, MCRIP2, SDCBP, SRSF6, ZNRF2, SLTM, POLR1G, LARP6, SAC3D1, AGTPBP1, ADNP, NOLC1, FAM110A, ESCO2, HNRNPL, NRP1, SYDE1, NCOA4, AFF1, CLASP2, HDAC2, GTF3C2, DNM3, CCDC97, IRF2BP2, NMD3, LRRC47, TMEM179B, PTK2, HNRNPH1, STIM2, GATAD2A, LZTS2, TERF1, FCHO2, CAVIN2, CDR2L, CNOT2, RNF167, TMEM41B, WAC, CDK7, PPIG, SLC15A4, CKAP4, BLOC1S3, ZRANB2, RSRC2, ACOX2, PSMA5, UBR5, HNRNPU, EPN1, SPRY4, SEC16A, NFIB, USP10, STAG2, NDUFV3, BRCA2, TFG, CGGBP1, TUSC1, SLC35F2, PAK4, CXorf38, SRSF2, TIMELESS, GPSM3, GTSE1, TJAP1, NFATC2IP, EIF6, USP42, STAT1, SPRED2, UIMC1, MLF2, TMEM237, LPAR1, FZD3, WIPI2, ZNF106, ZHX3, KIF14, SAP30BP, EPRS1, RBM33, PRAG1, RB1, FAM171A1, ANO6, F11R, GYS1, SSH3, NFKB1, LRFN4, SRRT, CDCA3, EPS8L2, PKN3, CSNK1G3, LYST, MDC1, SENP3, PIAS1, NUCKS1, PHF3, ITPR1, NUAK1, SRSF7, QSOX2, DENND4B, CREBBP, STAT5B, BICD2, FADD, TOR4A, HLA-B, CCNL2, GPS1, MIA2, CCZ1, PCSK9, PGRMC1, DDX55, ZBTB12, GNG12, TESK2, ZMYND8, KMT2D, PPP1R9A, CANX, LRATD2, SH3BP4, HOMER3, NUP93, IRF2BP1, UNK, SCRIB, HASPIN, DDX17, UNC93B1, RBM26, AFAP1, KLC4, CDC5L, CFL1, TAF15, SMCR8, HDAC1, TVP23B, HSPA1B, BOD1L1, POM121, TANC1, CLK2, CIT, CHAF1B, RRP8, RRN3, HNRNPLL, SLC4A1AP, ADAM22, RPS6KA4, EDC4, PLEKHN1, DLG5, ADGRG4, SLC2A12, PLEKHA2, MAGI1, DHX16, PTPRU, LATS1, MEF2D, SP3, MUC1, BCL7C, LY75, DNAJC5, HCFC1, DCP1A, CD2BP2, TGS1, MED19, ARHGEF28, RPS28, TAX1BP1, EPC2, LARP1, TRAF7, ARAF, AGFG1, TELO2, STX12, ZDHHC5, TPD52L2, FNBP4, HNRNPA3, CLNS1A, MUS81, IQGAP1, BCKDK, TEX264, ENTR1, PPP1R37, KLF16, YBX1, GAS2L1, SNRNP200, RING1, PTPN3, MED24, VIM, TAOK1, CROCC, SLC20A1, RANBP2, OSBPL11, CSRP1, SLC17A5, PLPP3, STK32C, TBC1D10B, PPP2R5E, MVB12A, CCRL2, OLFML2A, ERC1, SLC16A7, RPL23A, EXOC1, ARHGEF1, HNRNPAB, DSTN, PLEC, CMTM4, YTHDC1, MAGED2, WASL, FLNA, MOB1A, FAM219B, FNTA, CLIC6, SRCAP, GAPVD1, RALGAPA1, PURA, SCAF4, SEMA6B, TRMT1, TRIM24, SH3PXD2A, NDC1, G3BP1
Column: mmc7.txt--Gene
Caption: Supplemental Table S4

Paper: PMC8761777 (part 1 of 2)
